Source: Rummagene, which extracts columns of genes from supplementary tables. Genes are given as human symbols even where the study used another organism, and not in the table's order.

Genes (6): C2 C3 C4A C5 C6 C7
Column: ppat.1013329.s004.xlsx-S2_Fig-Unnamed_0

Paper: PMC12244535
